Paper: PMC4166120
Source: Rummagene, which extracts columns of genes from supplementary tables. Genes are given as human symbols even where the study used another organism, and not in the table's order.

Column: bsr034e138.pdf-2-Table_1_Oligonucleotide_primers_pairs_used_for_amplifying_sialyltransferase_and
Genes (7): HPRT1, ST3GAL1, ST3GAL3, ST3GAL4, ST3GAL6, ST6GAL1, ST6GAL2
